Gene lists read by software from the paper's tables and supplementary files (Rummagene). Names were converted to human gene symbols, whatever the organism studied; row order is not kept.

Genes (5): MAPK1 MKNK2 MAP2K1 MKNK1 MAPK3
Column: NIHMS1946832-supplement-Supplementary_Tabless.pdf-1-Probe

Paper: PMC11351721
